Paper: PMC6100323
Gene lists read by software from the paper's tables and supplementary files (Rummagene). Names were converted to human gene symbols, whatever the organism studied; row order is not kept.

Column: molecules-23-01350-s001.xlsx-entity-Name
Caption: Click here for additional data file
Genes (18): ACADS, SLC2A1, TUBA1A, SP1, GSK3B, GCK, FKBP1A, ENO1, DHFR, LTF, UGDH, SLC35B4, E2F1, CDH5, HSPA8, HSPD1, PGK1, ABCC8
